Gene lists read by software from the paper's tables and supplementary files (Rummagene). Names were converted to human gene symbols, whatever the organism studied; row order is not kept.

Genes (6): C9, C4A, C3, HSPB8, HM13, C5
Column: molecules-28-02116.nxml--Atoms
Caption: was calculated. The input files have been created with the atomistica online tool [29]. **Table 3**  Experimental and theoretical 13C and 1H chemical shift values (ppm) of 5-HMU in DMSOC5C1C3C4C9H12H13H11H14H15H16

Paper: PMC10004125
